Paper: PMC6685753
Source: Rummagene, which extracts columns of genes from supplementary tables. Genes are given as human symbols even where the study used another organism, and not in the table's order.

Column: v1.xml-Table_2-Gene
Genes (16): DSP, TTN, PKP2, RBM20, DES, DSC2, JUP, TMEM43, DSG2, CTNNA3, FLNC, BAG3, TGFB3, SCN5A, PLN, CDH2
